Paper: PMC4881735
Gene lists read by software from the paper's tables and supplementary files (Rummagene). Names were converted to human gene symbols, whatever the organism studied; row order is not kept.

Column: ott-9-2975.nxml--Gene
Caption: integrated network, with the highest connecting degree with miRNAs and pathway pairs (Figure 6; **Table 5**)  Network topological features of the top 15 risk genes with highest degreesCALM2MAP2K1NSMAFCOL1A2FKBP1ASOX4CCND2GATA6GNAI2GNAI3ITGA5KPNA3RND3THBS1WEE1
Genes (10): ATP4B, IFITM3, SULF1, LY6E, FN1, COL4A1, COL1A2, SERPINH1, CTSB, COL1A1

Column: ott-9-2975.nxml--Risk_gene
Genes (15): CALM2, COL1A2, KPNA3, CCND2, SOX4, GNAI3, GATA6, THBS1, GNAI2, WEE1, ITGA5, NSMAF, FKBP1A, RND3, MAP2K1
